Paper: PMC4149930
Gene lists read by software from the paper's tables and supplementary files (Rummagene). Names were converted to human gene symbols, whatever the organism studied; row order is not kept.

Column: v1.xml-Table_1-MRNA
Genes (17): AIRIM, CAPRIN2, CASP3, CXCL11, DAZAP2, DICER1, INTS6, IPO7, LY75, MICB, NLRP3, PDCD1LG2, PDE7A, PELI1, SP100, TOMM22, ZNF451
